Gene lists read by software from the paper's tables and supplementary files (Rummagene). Names were converted to human gene symbols, whatever the organism studied; row order is not kept.

Genes (7): IL10, MIF, TLR3, TLR4, TNF, TNFRSF1A, TNFRSF1B
Column: ijms-26-01503.nxml-Table_A3-Gene; ijms-26-01503.nxml-Table_A4-Gene

Paper: PMC11855613
